Paper: PMC7442652 (part 2 of 14)
Gene lists read by software from the paper's tables and supplementary files (Rummagene). Names were converted to human gene symbols, whatever the organism studied; row order is not kept.

Column: 41467_2020_17876_MOESM8_ESM.xlsx-Data_5-Supplementary_Data_5_Cortex_A_and_SN_B_cell_type_gene_sets_without_the_amyloidosis_sample; 41467_2020_17876_MOESM8_ESM.xlsx-Data_5-Unnamed_1
Caption: Supplementary Data 5
Genes (1543): MYOM1, PDE3B, MT1G, ZFAND5, BSG, PCSK5, ZBTB20, FGFR1, KLHL32, MSMO1, CLMN, SLC35F1, HIP1R, TTC7A, MTMR10, PSMA1, NKAIN4, SPAG9, ARGLU1, GNPTAB, IFIT3, CDK19, MICA, PHIP, GABRA2, DRC8, IFRD1, WASF3, FAM171B, PIGC, USP40, ZFP36L1, TTYH1, USP45, ACOT11, ZFHX2, TGFB2, REV3L, NWD1, HSPA1B, NINL, TRAPPC9, KCNN3, ATG4C, OSBPL9, RFX3, SLC22A23, PDE7B, CACNB2, PLIN3, SCGB2B2, LZTS2, CALR, ELMO2, RGS20, NUF2, HIPK2, ARHGEF10, RAB31, ELF2, ID3, TOM1L2, GLI2, AASDH, ELN, PLD1, CYB5B, NCOR1, KCNJ10, PLCG1, HSD17B6, MAP4, FAM167A, MKLN1, SNTA1, SPIN1, ARHGAP42, TSC22D2, BTBD7, GRIN2C, TMEM51, PLXDC2, CSNK1E, FMN2, XAF1, FAM184A, PLA2G5, PDE3A, TNIK, AIF1L, CCBE1, CHAC2, RNPC3, UGT8, CPM, GSN, SEC14L2, GNAO1, STPG2, RNF125, FOXN2, PKM, PHYHIPL, ZFAND6, NFE2L2, WWTR1, EPS15L1, TANK, ITSN1, BCL2, FKBP10, CRYBG3, SLCO1A2, NPC1, TMEM184B, STK17B, DNAAF9, HS3ST5, SDC4, DNAH7, PPP1R16A, CTNNA1, FEZ1, TCF7L2, ZNF710, IDH2, GNA13, GRID1, CPEB4, UBAP2, AMZ2, SYT9, NRP1, PLSCR4, SUMF1, RPS6KA5, CHST12, CHI3L1, CPE, PLD2, GPR137, ITM2C, ASXL2, GNG7, ZNF521, NME3, ADIPOR2, SC5D, IL17RB, SLC20A1, LSAMP, FDFT1, TFEB, TRPS1, STK33, FGGY, DYRK1A, ETFA, SLC7A2, EMID1, GLG1, DCHS2, DST, CLIP4, LRP10, SNAP23, AHCYL2, SYCP3, CPEB3, NCAM2, TALDO1, XRRA1, IQCK, PRDX1, D2HGDH, SGIP1, CAT, MACF1, MED12L, CAMKMT, CBR4, SLC3A2, CD63, ASPA, COL16A1, SAFB2, ALAD, IDI1, NFATC4, HSPA1A, MBOAT2, SCP2, PNPLA8, ZHX3, FAM181A, KAT2B, KCTD7, FADS1, TNS2, PSD2, TOB1, EPS15, RASSF4, HADHB, PDIA3, LPP, TMEM144, IGSF11, ACER3, SYT17, DDIT4, F10, PLIN5, KIAA0930, PDK4, PDZRN3, SLC25A26, BHLHE41, ITPR2, HMCN2, SELENBP1, USP39, CSRP1, ADORA2B, APOD, BAZ2B, QKI, NRCAM, ROR1, B2M, MEIS2, ARHGEF26, MICALL2, NOTCH1, NF1, FOS, FOXN3, MYH14, NFIB, STARD3, PPM1B, DNM3, GAS2L1, FABP7, PCCA, MAG, LTBP1, SPRED1, ST3GAL4, SPARCL1, GPRC5B, RBL2, APC2, RGMA, ETNPPL, NFIC, SEMA4A, ALCAM, LGI1, ALDH7A1, RHOG, ACAA2, BMP7, ILK, FMO5, SPECC1, ENTREP1, RIN2, PTGDS, MARCKSL1, MAP4K5, BPTF, ASPSCR1, TNS3, BMP2K, RDX, ARRB1, CAPZA2, PPP2R1B, NCOA2, RAB10, FXYD1, GCDH, LAPTM4A, IRAG1, POLR2F, TECR, FAXDC2, PDGFC, RGR, PDCD6IP, DNAJB2, PRUNE2, UBR5, EVA1C, PRKG1, ALDH1A1, HES1, BIRC6, ABL1, DMGDH, SLC6A11, PSAP, ZNF98, ARAP2, TJP2, ABCD2, ABCA1, SLC48A1, PRCP, ARMC2, ID2, PTCH1, EAF2, HSD17B7, SORCS2, TADA3, CDIP1, DECR1, GPSM2, TEX9, NRG3, CARF, ANKDD1A, ZNF708, PRTFDC1, LPAR1, GRAMD1C, DUSP16, HEPN1, HDHD3, UST, ITGA2, RXRA, SRSF3, BCAT2, ECE1, CTNNA2, TRMT10B, SALL3, UBC, FOXO3, WWOX, PAX6, ANXA5, DNAJC3, ZNF438, GABRG1, KIAA1671, TOB2, MLLT10, SH3PXD2B, SLMAP, PRPF3, ADAMTS17, CHD7, ZBTB43, CTNND2, USP3, KIAA1958, GNA14, MMD2, TMEM135, ABR, SIGIRR, GSTP1, HNF4G, NPY, ANLN, FAM13C, FOXG1, RELL1, SOX6, SFT2D1, ZNF83, MT2A, ZNF213, TRAK1, ARHGAP24, FGFR2, HPSE2, PCBP4, PAQR8, CDH20, GEM, GPR37, ITPK1, CHD9, STX8, NPC2, FUT9, MEGF9, SYPL1, TP53BP2, PPIB, MOG, FSTL1, C4orf36, PLEKHG1, KCNH8, KIF1B, HNRNPA2B1, ACP6, EP300, TRPM3, DOK5, PC, RFX2, ACSL3, ABCD3, LRP1B, LPIN1, CDH4, GADD45B, FAT1, ADD3, VGLL4, GPC5, CADM1, POLE2, DCXR, TMT1A, RGCC, DOCK1, PRKCA, GPM6A, KIF27, DUOX1, PZP, ST6GALNAC3, MLC1, SMAD2, FBXL5, SLC7A11, MRO, ADRA1A, AHNAK, GANC, RPS6KA2, WASF2, SMARCA2, ITGA7, CFLAR, ZFP36L2, TECPR2, STXBP3, IGFBP7, N4BP2L2, MYBPC1, GKAP1, PHYHD1, GOLIM4, MAP4K4, DCLK2, CNTFR, HMGCS1, TMPRSS5, FOXO1, NFIA, PADI2, EYA2, APOE, SSR3, SYMPK, PAQR3, LRRC3B, OSBPL11, SREBF1, ZNF302, SH3RF1, SLC25A18, PDE4DIP, SPATA6, MVB12B, GPR37L1, CHST11, ADHFE1, DDX5, ZCCHC24, EWSR1, LIMS1, U2SURP, RAMP1, SEMA4D, GRM3, CYBRD1, RNF170, NPAS3, DICER1, EFEMP1, SEL1L3, UBE2G2, HTRA1, SNCAIP, RHBDL2, ANKFN1, MAT2A, AHCYL1, SLC1A4, NIPBL, LDHB, TTYH2, PAPLN, SEC14L1, DENND1B, CD9, RFX4, MAPDA, ELOVL5, HRH1, HSBP1L1, PTPRF, BBX, RERE, C1orf21, RRBP1, LYVE1, BCAR3, SLC25A37, BCAS1, C11orf65, TMUB2, RHOQ, SDC3, IGSF10, AKAP7, GLRX, CALD1, ITGB8, ACADVL, SMOX, OAF, ELF1, AP3B1, NKAIN3, ATF7IP, QDPR, SLC12A9, CCNY, PUF60, FN1, IZUMO4, BBOX1, ADNP, FAM168A, PDGFRB, BOC, RHOB, CEP128, NEK6, NTRK2, SQSTM1, SLC44A1, TMED8, HSPA2, TMBIM1, RHOBTB3, MT1M, TLE1, PELI2, SLC25A13, XRCC4, LUC7L3, CIRBP, NUDT16L1, TMEM254, PCGF3, ITGA6, ACSS3, ATP10B, AKAP10, FGFR3, PON2, SCG3, WLS, ANKAR, EYA1, ZFAND3, TLE4, CA12, GSTM4, CRB2, HPR, AMER2, TPD52L1, PSD3, MAN2A1, ITGAV, CDHR3, ITGB5, ATP8B1, EMC2, NT5C, NCKAP5, CTBP2, SQLE, PTPRZ1, POU2AF3, PHLDB1, TPCN1, TKT, TMEM94, MED13L, RAB34, PPP6R3, ZNF680, VAC14, LGR4, ADD1, TEAD1, HSPB1, P4HA1, FMNL2, RLBP1, GPT2, PLPP5, DDAH1, EPHB1, PHLPP1, DCP1B, PLTP, UBB, CBFB, FUT8, ACTG1, SGCD, CHD6, SAMD4B, TPPP3, ST3GAL1, ASRGL1, RAPGEF3, CLYBL, NRBP2, MTUS1, MEGF10, ROBO3, RNF182, ADAM10, HIF1A, AFF1, ATL2, KIAA1755, PPP2CB, USP53, S100PBP, LDHD, CTIF, IKZF2, INSIG1, CHD2, SASH1, EXOC4, NRF1, PARVA, PAQR6, RBMS2, OGFRL1, BTAF1, PTPRJ, SLC39A12, YIPF4, POLK, NAV2, PLCD1, F3, NHERF1, WFS1, GRAMD1B, GAPDH, XPR1, HSPA5, EGLN3, USP54, RORB, WIPF2, FNDC3B, TRPC4AP, ZNF565, GAN, LRRC1, ZFYVE21, PHKG1, VIM, SRI, MYO10, PCGF5, SH2B1, RIMKLB, PPP2R2B, AMZ1, MARCHF3, SOX9, TMBIM6, NKX2-2, SPSB3, HACD3, ASAP3, APPL2, LRRC8A, RAD51B, HDDC2, BBS2, ATG4B, ITCH, DPYSL3, HERPUD2, RNF130, NCAM1, PPP1R3E, TCF7L1, STAT3, TRIM13, ID4, SCD, CNN3, ZHX2, NDRG1, RNF220, CTNNBIP1, ARHGEF12, NEO1, PDE9A, SLC30A10, PTK2, CKMT2, DIO2, RERG, RBM39, ENPP2, RHOC, SLC24A3, ABCC9, RAB30, HSPA8, GIGYF2, LHX2, ACTB, POGZ, DPP8, ITPKB, HLA-E, NDUFS4, SUCLG2, CNIH3, STXBP5, ID1, ZFHX3, TSC2, ZXDC, SLC13A5, STK3, PRKD1, FADS2, METTL15, AKAP12, HMGB1, KANSL1L, SLC31A2, ZNF254, SH3BP2, TNS1, NEK7, PLXNA2, SMIM14, SERPINE2, GJA1, MOBP, PPP2R5A, GCLC, CAMK2G, MT3, PFKFB3, GLIS3, CASKIN1, H3-3B, UACA, PGCKA1, POU2F1, TNRC6A, TTC23, POU3F3, MYO1E, ZNF331, VEGFA, TUFM, RNF19A, CARHSP1, SEPTIN7, WRN, RSF1, DNHD1, FARP1, ZNF277, MIB1, PHACTR3, CDK18, CBR1, CNTN1, GPR146, SRGAP1, PYGM, THSD1, TRIP11, ARHGAP5, UBTD1, PCDH9, TMEM176B, DDIT3, PPCDC, RNF13, P4HB, PTBP2, SLC7A10, PGM1, LGALS3, PDE4B, DNAH17, EPHX1, PALS1, GSTK1, SPPL3, ATP13A4, SAMD4A, USP24, NT5E, CREBBP, ARID2, S100A1, FGFRL1, WIPF1, CDC37, SGK3, GPBP1L1, PTAR1, ERLEC1, SEMA6A, FDPS, SPRED2, DENND4C, TM2D1, CRADD, CHPT1, KIF13A, SLC1A3, ZNF280D, TSC22D4, CCND3, ZNF451, SLC35G2, ADGRL3, TF, KLF12, HIBCH, KIF13B, PLLP, ADGRG1, CDC14B, BCAN, SLC25A48, PLEKHB1, SRGN, P2RY1, TJP1, TBC1D22A, DHCR7, CYSTM1, CSTPP1, MOK, SH3D19, VWCE, MXD1, ZIC1, OAT, LARP7, ZNF609, PPP1R14A, IL6ST, ATM, PACS2, RGS3, FBXL7, RAVER2, TM7SF2, ZNF644, BMPR1A, INPPL1, ITGB4, SLAIN1, TAOK3, CRYAB, SCARA3, PLCE1, LRP4, HACL2, VAV3, PFKFB2, NASP, CCNL2, CLASP1, PMP2, SGPL1, PBXIP1, ACSBG1, SIK3, ARHGAP21, ENOSF1, WBP2, ETFB, TMEM63A, S100A16, CABLES1, FKBP5, ELOVL2, S100A13, FAM171A1, SHROOM3, CPT1A, DARS1, ZNF665, NUDT2, ESD, SBF2, RNASE1, POFUT3, GATM, ERLIN2, GFRA1, JUNB, CMTM5, GOLGA1, PPP1R1B, FRMD4B, CLDN10, OMG, DKK3, SLC44A2, CGNL1, SLC5A9, CST3, PLPP1, B4GALNT4, LMNTD1, QTRT1, TGFB1, APH1A, GTF2IRD1, DNAH11, PMP22, PHYKPL, GALNT2, PPARA, LRIG1, LGALS3BP, LDLRAD3, ERMN, PTCD3, CLK1, MYO6, COL9A2, ARHGAP35, DPF3, ACYP2, OGDH, DCUN1D1, CPQ, SLC13A3, MSI2, TLR4, CNP, NKTR, AGT, CACHD1, RALGAPA2, HS2ST1, URM1, TCF12, MCC, GADD45G, SWT1, MRPS25, SERINC5, PALLD, ITM2B, ALDH1L1, AXL, CSPG5, S100B, DENND2B, MXI1, ZSWIM6, SYNJ2, DTNBP1, P2RY14, LDB3, BTG2, MFHAS1, JARID2, NFAT5, KBTBD12, RALGDS, SLC6A1, CTDSPL, SPDYE2, PTMA, NCAN, PHF21B, RGL2, GPAM, RHBDD1, STON2, FA2H, FGL1, C16orf89, PACC1, RAI14, AQP4, FIBIN, NFIX, PREX1, IFT88, NSMCE2, RANBP3L, FBXO2, MKRN3, ATP1B2, CKB, DOCK7, ANXA4, SEPTIN4, TNRC6B, SEPTIN8, CAPZA1, GAREM1, ARHGAP31, UTRN, ANKUB1, TUBA1A, ITGA9, SLC35D4, LIFR, BCKDHB, ZSWIM5, ELMOD3, MEIS1, EXOSC8, RNF43, ZFYVE16, AKAP13, GFAP, SPTLC2, PRR5, SLC16A9, EEF2K, ANKRD23, POU3F2, EGFR, IGF1R, DBI, WIF1, PRDM16, UGP2, TDRD3, CERCAM, MGLL, MAST4, KLK6, LAMA1, FIGN, BRINP2, ASPNAT, PUM1, LONP2, RCN1, SCD5, SFXN5, C1orf198, MARK3, DLC1, SLC5A11, GNA12, STARD13, HSF4, SPP1, ABTB2, RCL1, CC2D2A, PSAT1, ACSS1, SERP1, FTL, COL5A3, SMURF2, PDLIM5, RREB1, CDK5RAP3, PICALM, ABCA2, MOXD1, RMDN1, PPP1R9A, LRP6, IDH1, HMG20B, PTTG1IP, NT5C2, HIP1, MAL, ENHO, HMGCR, ZMIZ1, FGD4, CEP350, SLC14A1, ST18, SLC44A3, DHRS3, GLI3, NAGLU, CDC14A, LCNL1, CBFA2T2, PIK3IP1, CXCR4, PALM, SREBF2, MINK1, MAML2, WDR59, CFAP70, SHC4, CERS2, ARHGAP1, KAT2A, COLEC12, TMEM168, BMPR1B, IFITM3, KREMEN1, TMEM59, PPFIA1, JAM2, EZR, PROCR, BCL6, HADHA, FERMT2, ACO2, KMT2C, DPY19L3, CLU, ZNF608, GINM1, NAALADL2, ATXN2, GSTM5, ARID1A, CD38, PRKCQ, SLC4A4, ETFDH, PBX1, KNOP1, PTPN7, AGL, FRYL, CSGALNACT1, GINS3, PDSS2, REPS1, MMP24, TTC28, DDR1, SNX29, WSB1, RNF212B, MYO15B, ATP2B4, EFHD1, RAB11FIP2, CYP27A1, CYP2J2, EPS8, PIPOX, BAALC, RASSF8, CA2, NTSR2, STIM2, RAB4A, NTM, CREB5, ZNF423, ENPP5, ADGRA3, TXNL4B, CDKAL1, HMGN3, RIGI, WDR6, MTMR3, KATNAL2, GRHPR, ADI1, EPN2, SETD4, NPAS2, CRYL1, USP47, AASS, HIF3A, PARP6, ATP2C1, SOX2, NDE1, WWC1, KANK1, ASAP2, SON, PIP4K2A, WDFY2, PLOD2, ANKRD44, GNG12, KRCC1, PNISR, CLEC16A, SOX13, FAM107B, PSMA3, DENND2A, BCO1, SRSF5, SPDYE3, SLC18B1, ELOVL1, DIP2B, MFGE8, UBE2E1, DHRS7, NPL, BRINP3, SLC1A2, WDR20, DGKG, SPTBN1, EDNRB, MGST1, GALNT10, SLC15A2, C12orf56, MBP, EPC1, PRRX1, XPO1, RPL28, FASN, PARD3B, PARP9, TMTC2, MARCHF6, ZFHX4, HLA-A, CDH2, FYN, ME1, PARD3, FHIT, FTH1, LRP1, ADCY2, SMARCC1, EPAS1, DOCK5, ZC3H12C, SLCO1C1, DLG5, OSBPL6, CLIC4, PAMR1, SPARC, CLASP2, FCHSD2, SPIRE1, SFMBT2, MAPK10, PDE8A, ADCY8, RBMS3, OPALIN, MXD4, PRDX6, ABLIM1, SEPTIN2, ATG10, RGL3, RORA, CUEDC1, NCOA1, OLIG1, STOM, SLC25A33, ZFP36, WBP2NL, SUN2, CD151, ZSWIM8, POLD2, OSBPL1A, PTPN9, IL17D, IRF2, EHMT1, PARP14, PER3, ACACB, ESRRG, ECHDC2, CCDC18, LYPLAL1, ATOSA, GABBR1, CTSH, FAM107A, RBPJ, C1orf54, ATP1A2, ABCA8, PACS1, ASPH, SERF2, ADGRV1, CA8, EIF3E, CRB1, CAPN3, ARHGEF4, PAAF1, MAPK4, RNF38, FGF2, IQCH, DTX1, CEP85L, GSTM3, AZIN1, CDC42BPA, CCS, GNAQ, MAK, NFKBIA, SRSF2, CLDND1, C2orf72, GRIK4, SORBS1, PCSK6, PLXNB1, PIK3C2A, CDC42EP4, WDR41, CYTH1, COMMD10, SEMA4B, SIK2, PREX2, SEC11C, SUGCT, ZNF462, IL17RC, GJB6, ABI1, SLC9A9, ANK2, TP53, TMTC4, TMEM123, PLD5, HMBOX1, HEPACAM, MERTK, SLX4IP, SCAMP2, MT1E, TMX1, DDX17, SSPN, RSRP1, CFAP100, CAPN2, FRS2, NEBL, SOX5, APCDD1, DDR2, HERC3, TGFBR3, RHOJ, DOCK4, SNTB1, FAM151A, NADK2, PPP3CC, BCL2L14, UFL1, PTN, PTPN13, SCRG1, TESK2, GLUD1, PLEKHA7, SLC25A29, CNDP1, HDAC7, USP16, NSUN6, LGI4, DDAH2, MFAP3L, RHPN2, ENTPD1, ABHD3, FAM184B, TOX, MTCH2, ARNT2, NAP1L4, BCR, SWAP70, FGD6, PLPP3, SDS, EMX2, NOSIP, SPOP, ENO1, ATG7, TMED10, SFPQ, CHKA, SLC27A1, STOX1, CYP7B1, ATAD2B, ZBED5, TULP3, MAGI2, WBP4, CDK5RAP2, CD82, ZNF516, MRAS, AEBP1, CRY2, ATP6V0E1, DPH6, BCAS3, ZNF207, MAP3K5, HSDL2, EFR3B, AGO3, CGRRF1, C10orf90, ERBB3, NOTCH2, GABRB1, GAREM2, FNBP1, IL6R, SPATC1, ACAP2, TMEM220, APC, FAM204A, H2AC6, KLKB1, SORBS3, ARHGEF10L, NACC2, DENND1A, TMEM165, ERI3, AK3, CSNK1A1, THADA, COMT, MYLK, TTPA, NRXN1, INTU, RFTN2, TSHR, JUN, GPD2, MGAT4C, CMYA5, PXK, ALDH2, SIRPA, DRC11, ARHGEF40, PHGDH, SDC2, ZSCAN5A, DTNA, DPYSL2, LMNA, ZNF532, ZNRF3, TUBB2B, SF1, B3GLCT, OLR1, TET1, PNPLA7, GLUL, SLC20A2, BHLHE40, SLC39A11, PITPNC1, RNH1, DYNC1LI2, NHSL1, MGME1, PPP1R3C, NDRG2, YAP1, DAAM2, RYR3, ELP4, NAV1, MALRD1, ZMYND8, CECR2, TMEM87A, TRIM2, TTLL4, ANGPTL4, CLDN11, KIFC3, LYN, PHF21A

Column: 41467_2020_17876_MOESM8_ESM.xlsx-Data_5-Unnamed_2
Caption: Supplementary Data 5
Genes (1545): DRC8, RPL8, GABBR2, KDM2B, TOX2, RPL11, ESRRG, CCT2, CDC5L, CCDC136, TCF20, KRIT1, ASAH1, WWP1, EXOG, ZKSCAN1, ERLEC1, MICU2, GNAL, SLC23A2, UBR1, KCNT2, METAP1D, FAAP20, SPAG16, LRCH1, CNR1, RPS3, IL6ST, EPS15L1, PTPRE, CPLX1, ATP13A2, SCN1A, PHKB, MRPS9, NDRG4, PARK7, CDH9, GARNL3, NDUFS1, TCAIM, NDUFS8, DNAJC19, MORF4L1, TDRD3, ASIC4, ASTN1, NPM1, PMS1, SMDT1, LAMTOR4, SIAH3, ZFP14, TXNDC16, IFITM10, STIM1, GNAS, GNG2, TBCA, CRACD, MARCHF4, LAMTOR1, TMED9, CYTH3, FOXN3, MAP3K13, LAMTOR5, CHST11, PPM1K, CBR4, DOCK3, MOSPD3, PRKCA, PDE4A, EEF2, ZEB2, CHRM2, VDAC2, GABRB2, SLC25A3, SKP1, BLTP1, WASF3, PCBD1, AKAP9, TATDN3, PLCE1, PAWR, DUSP26, NPNT, PPP2R1A, SERGEF, ATAD2B, FAM135A, FBXL20, RBM6, TRIM37, DCN, TMEM145, LPP, MTSS1, B3GALNT1, RPS15, DIS3L2, MAP1A, ING3, MGAT3, ASRGL1, EIF2AK4, RAP1GDS1, UBE2L6, ARHGAP28, SLC39A6, RAB3C, ASCC1, RAB8B, RPH3A, PTHLH, ALDH2, NR6A1, ZFYVE9, DTNB, DECR1, CDH4, TENM2, RORA, CAMTA1, TIMM8B, ANGPT1, SVEP1, SPAST, DSCAML1, KAZN, HS3ST1, HDAC5, QPRT, CNTNAP4, RND3, CYB5D2, DGCR2, ABAT, ACTG1, FHIT, SLC29A4, LRP8, ZNF565, DOK5, LGI2, GRIN3A, RPS25, PRKAG1, PRELID2, RPL35A, SLC25A12, LRCH3, SMYD3, RAPGEF4, ZNF197, CDO1, ITM2B, RPLP0, CTTNBP2, CUEDC2, STARD13, FBXL15, RERE, EEPD1, L3MBTL4, RFX7, COL21A1, AKR1B1, TENM3, EDNRA, NF1, ELFN1, COL12A1, MAF, UQCR10, ACOT7, HPSE2, GPR176, NDUFS4, GNG4, CEND1, TMEM9B, OCA2, ALDOA, DYNLT1, ANKRD55, PPP1R13B, PPA1, ITGB1, ZMAT4, KCNAB1, DKK3, CA8, VAT1L, PARM1, NCALD, CCDC107, CYGB, GGT7, LDHA, PDE4B, ATG16L2, CACNA2D2, PCMTD1, OSBP2, MTMR7, SRSF5, INPP5J, ARL4C, KCNJ3, TTBK2, ISCU, TUBB2A, KSR1, ARFGEF1, FNBP1L, PLPPR5, KCNIP1, SRRM3, ATAD1, PTPRN2, PALLD, ANKFN1, SKA2, SPOCK3, PPM1E, ATP1B2, MAFB, PCDH15, SLC6A1, SLC7A8, SLC4A8, RBMS3, MRPL33, SPSB3, SCN2B, KCTD8, PDCD4, ERO1B, ARHGAP12, TET2, MAST2, CC2D2A, CNTN4, CLTCL1, PRKCE, RPL23A, NAV1, HECTD1, MORN4, FHOD3, CRLF3, SLC4A7, ASS1, KDELR1, ROBO1, VSTM2L, MTUS2, HSPA5, ABCA5, NPAS1, MRRF, ANKRD29, GSTA4, HSP90AB1, SMARCA4, RPL30, VWC2, POR, ZMYM4, SPOCK2, DOK6, NPTXR, TACC2, B3GAT3, CADM4, YARS2, RXRA, MB21D2, PLCXD3, ANKIB1, DAB1, TRIM24, GCNT2, CSDC2, LAPTM4B, ZNF804A, MAP3K9, PRMT1, SLC25A4, SBF2, ZC3H12C, PIN1, DHX36, RPL3, MYO3B, UROS, TMEM147, XPO1, HRH3, ATP13A3, MANBA, ABLIM1, CACNG4, ELOVL4, CAND2, DDIT3, PPP1CC, TMEM59, PDGFD, LRRFIP2, NECAB2, SDK1, RUNX1T1, EGFR, FLRT3, TERF2IP, SLC38A1, NCOA3, RALGPS2, RPS13, ARNT2, ADCY8, HSPA8, PKP2, CRLF1, RB1CC1, FRMD4B, KLC4, NFATC2IP, RAB3B, ALCAM, RUSC1, KCNC2, RALGAPA1, NFIB, RASSF8, GRIK1, CPED1, YTHDC2, PCYOX1, MRPS25, N4BP2, CHRNA2, UBA6, MARCHF6, SRP9, ANGPTL1, EPHA7, B4GAT1, ZNF641, NRG2, CORO1C, HDDC2, FAM78B, REEP5, ANO4, SFMBT2, ASXL1, PLEKHO1, LMBR1, LYPD1, OSBPL6, ATP6V0B, RASGRF2, SLC32A1, VDAC3, FGF1, MSRB3, CERS5, FAM135B, CNTRL, CLVS2, NTN4, MAST4, DPP10, PCDH8, GPSM2, SEMA4G, PLPP4, GRID1, SOD1, CISD2, RASA1, ABCC1, UPF3A, COPE, ACHE, NDUFA12, PTS, GRK4, SLC24A3, RPL21, PRPSAP1, NPAS3, FRMD3, NXPH2, SENP7, TMEM9, GRIK2, C12orf57, SLC47A1, HMGN2, NINL, MRPL42, RTN1, NDUFA6, SRP14, DNER, ZBTB16, PPARA, CERK, GAB2, NCOA2, DLX1, ORMDL1, SLIT2, NAV2, KCTD7, PKIB, IDH3A, TTC28, NUP160, ZNF90, CD59, YIPF3, GNG7, NR2F2, NAALAD2, ARHGAP20, C8orf34, TMEM242, KCNAB3, TRPC1, LGMN, RPS11, TRANK1, ST8SIA4, NOS1, LRRC37A3, GRIN2D, ZNF821, C11orf58, AK1, ATP1A1, CDS2, RELN, CCT7, SLC35F4, LUZP1, UBASH3B, SLC5A8, CAPN7, HELZ, GREB1L, NLGN1, ADRA1A, PVALB, NDUFA8, PEG10, CLCN3, FAM177A1, PSMA7, GOLM2, NHLRC3, CTSL, NDFIP1, MYT1L, ACO1, ABCA1, PAM, PPP2CB, GALNT8, LBH, PAPPA, MROH8, PTPRG, SNRK, AUH, FAIM2, SNRPB2, PDE6B, CCDC184, ZNF33A, COX5A, TOM1, AEBP2, NR2C2, MRPS6, ANAPC16, ADARB2, CLMP, LAMA3, DIP2A, CACNA1A, CACNA1D, HS3ST5, TANC1, PSAP, SPTB, FAM222B, RPL15, VPS13C, CPLX3, FRMD4A, GRIK3, CLNS1A, CFAP97, AMPD2, WDR19, SNCAIP, SLC22A3, MDGA2, CYRIB, SEZ6, KIF21A, MSI2, CASD1, TACR1, ITGA8, ARID1B, VWA5A, RPL14, GALNTL6, HNRNPA1, PPP1R3E, DGKD, SCN9A, FNDC3A, RGS16, ARID5B, BICD1, RPSA, RGS7BP, HIBADH, MRPL57, TMED4, ADCYAP1R1, ZNF385D, MAP1LC3A, HUNK, EPHA6, CAMLG, CALB2, B3GALT2, PAIP2, ST3GAL3, RPL18, GALNT13, APP, RPS12, AZI2, PKM, SERPINI1, UBA3, WLS, THSD7A, PRIMPOL, UNC5C, SEMA6D, MGAT4C, RASGRF1, STXBP6, RUNX2, EPB42, NR3C2, BLTP3A, LANCL1, NDST4, NDUFB1, BTBD8, CEPT1, TRAPPC4, STAT5B, GOT1, PLPP5, CANX, LRRC4C, ATCAY, SGK1, NACA, ECSIT, SNCG, SLC44A5, SPOPL, UBB, ATP6V1G1, RPS2, MYDGF, ASIC1, PTGR1, NDUFV1, OSBPL1A, TDG, TIMM23B, LURAP1L, TRPC3, USP44, TCF12, CDC14B, RIN2, CACNG7, GAD2, RPL29, RPS7, ENTREP2, UMAD1, VIP, UPP1, CCDC91, RPL7, MACROD1, KLHL5, HDHD3, TNRC6B, ANO10, TMTC1, EIF1, GPAT4, CXCL14, PLPPR2, SNX27, CRH, HCN1, TRPC4AP, ZNF280D, CHGB, BACH1, USP32, ALK, TMEM106B, PDE3A, RAD21, VWA8, MARCHF11, PPT1, NEK10, SCAMP1, GRIN2A, ARHGAP18, HTRA1, NAA20, KIAA1217, HPS4, ANKRD36C, SHTN1, ZSWIM5, EEFSEC, MTUS1, NDUFAF2, FAT1, ROR1, SLC7A6, CHRNA7, FREM1, SYNC, CHD9, DENND5A, ABI1, NMU, ZNF608, PNOC, LDHB, AHI1, PRKAA2, KTN1, PCGF5, MAST1, HEG1, GABRG3, LRPPRC, RNF157, ELAVL2, B3GALNT2, LYRM2, PPP1R1C, RPL36AL, CLEC16A, NRXN2, CNNM2, RALGPS1, TENM4, B4GALT6, SYT11, PODXL2, COCH, CUTA, ZNF536, SLC35B4, KIF1A, MARCHF3, KCNQ1, CAMKMT, TNRC6A, FAU, SUSD4, SYT3, DYNC1H1, ELN, ZNF462, LYPLA1, CLOCK, COX6B1, PTPRM, APBA1, ABI3BP, ZPBP, NGF, ME3, BRD10, TMEM222, TM7SF2, SCG5, NACC2, EEF1A1, IGLON5, CTSA, SETBP1, LRRC39, SON, PHACTR2, MTMR3, ME2, GLG1, SLC22A17, PLCB4, CDK8, SYNGR3, UFSP2, SYT2, RPS28, LTBP1, CHPF, SGIP1, PHF14, SRPK2, DENND5B, FGF12, ADK, BMP6, NTRK2, USP13, H2AZ1, CIRBP, RNF180, SLC27A6, PTP4A3, ABHD2, SORCS3, CCNH, PDE8A, ADCY5, IGSF11, CEP57, CELF4, SIPA1L2, PPP6R3, CALU, CSNK1A1, CHDH, DENND1B, LPIN2, NMNAT2, EPS8, OSBPL8, WSB1, RAPGEF1, GPD2, TFDP2, U2SURP, PDIA3, DUSP10, AMN1, UNC13C, TUBE1, EML2, FLYWCH2, TSPAN3, PDE8B, PHF1, DIRAS3, FAM3C, HSPA4L, SST, COX7C, RPS8, COX7A2, HERPUD1, SLC6A17, SLC35F1, SEC61A1, OCIAD1, SARAF, OXCT1, PKD2, PPP2R5B, RPL27A, AKAP6, BMPR1A, MGST3, ZNF438, PTPRN, XRCC6, DDX24, USP33, GRIA4, PALS2, DNM1L, CBR3, TAC3, EFR3B, LTAP1, RDX, MGST2, PXDNL, LUZP2, BTF3, DIRAS1, UBE2H, CC2D1A, SRSF7, SH3PXD2A, RPL13A, DNM3, DGKE, TUBB2B, SCUBE2, OSBPL9, CLPTM1, SEC62, APLP2, PRPSAP2, CHCHD3, USP3, CCK, DENND10, ATP6V1F, THEM4, BSDC1, IFI6, NDUFB9, SDHA, CDCA7, TMEM130, ADARB1, ATP6V0E2, CACNG2, ENO4, CLIP4, SSB, CORO6, FBXL7, UQCRC1, ANXA7, PPIP5K2, WIF1, SOX6, COL25A1, SEZ6L2, LNP1, AIG1, ADCY2, SULF1, H1-0, WWOX, ELAPOR2, BCAT1, FRYL, SLC25A11, KCNK2, TMTC2, ZNF33B, SH3RF3, NSG1, RPS27A, UQCRB, SYT10, SMARCA2, CRADD, APC, DNAJB6, ADAMTS17, RHBDD2, KIF5C, CCT3, SAMD5, IGFBP5, NDUFB5, NCOA1, UQCRH, METAP2, RPS24, TRPC4, TUSC3, DPH6, RGS8, CLASP2, TRIM62, C6orf136, HAPLN1, PPWD1, FTL, GAPDH, DPP6, TRAPPC9, PIP5K1B, CRHBP, CYB5R3, CEP164, TUFM, PPIB, TRIM67, SPTAN1, RCN2, HIVEP3, ADRA1B, PRLHR, STAT3, ANKRD44, UQCRQ, SCRN3, PARD3, FARP1, URI1, STMN3, ANKRD6, CNTN6, HSPA9, KIT, COL4A2, ENTPD3, SVIL, YARS1, PDE3B, RPL10A, GOLIM4, ERC1, AMOTL1, SLC29A1, DYM, SPCS1, HSP90AA1, KBTBD6, EIF1B, SRD5A3, MITF, RPL19, TOMM7, ATP1A3, PUS7L, MTRFR, PRMT2, UTRN, MAP1LC3B, PAFAH1B2, FIGN, SCP2, PHTF1, CYC1, GALNT7, ANKH, TGFB2, ANK1, SPARCL1, TMEM63B, CYB5R1, H3-3B, GTF2A2, RPS5, CAMK2N2, CADPS, GSAP, PTPRO, LGI1, FSTL5, LRRC4B, ZBTB35, DOCK10, GTF2IRD1, SGCZ, CNTNAP2, KMO, AKAP1, PACSIN2, GSTP1, BCL11B, VSTM2A, FUCA2, ILK, NR2C1, DLGAP1, KMT2A, CCNG2, NOP58, PCLO, SERPINB9, DENND4C, FRMD5, MTRES1, SLC35G2, ETV6, XPO5, BIRC6, ARHGAP42, OXR1, SFXN4, MPDZ, ANKS1A, PPARG, ENO1, ANO1, ZNF540, CLVS1, TIMP2, CDS1, FABP5, ZFAND4, HLA-A, ETFDH, MAP4, TMEM132C, HSPD1, AK3, AUTS2, CDC42, VAV2, PROX1, CRY1, CFAP161, CALY, PKNOX2, ZIM2, TMEM230, TMEM87A, LIN7B, ADAM22, RNF24, DLX5, FLT3, RPN1, ORC2, GET1, RNF144B, SLC9A9, FKBP2, VPS45, RPP25, CNNM1, PSMG4, CHLSN, GPR155, SRGAP1, HMGN3, GRIA1, TSPAN9, AP2B1, HNRNPA3, PSMA4, SSR1, C1orf122, EPRS1, APPBP2, SLC26A11, PLD3, ANKRD26, FAR2, ATP1B1, PRR16, RIMBP2, GDPD5, HTR1E, ATP6V0D1, KCNIP2, ERP29, CALN1, DENND2A, MEF2C, PGAP1, TSC22D1, RPS3A, KCNH2, CBX5, RNF170, PAAF1, ZFHX2, MAP9, TXNDC15, SLC8A3, MTERF2, HSBP1, ACTR10, HAP1, MACROD2, EIF3L, ADNP, CAPZB, SOBP, PLXNC1, GALNT2, GGA2, GAD1, ANKRD30B, TP53BP1, GRIN2B, SMG6, NEBL, UBE3A, GREB1, PPP2R5E, CNTNAP3B, ST3GAL5, CD200, ITSN1, SDHB, LRRC8B, COXFA4, PTPRJ, AFAP1, RIMKLB, COX6C, PLD5, ERBB4, NBEA, HACD3, RERG, MICU1, RPS6, IFT88, LDAH, SEC14L1, GPR137C, ASTN2, SUPT3H, RXRG, GRID2, KITLG, PGAM1, PHF20L1, LCORL, KCNS3, SCG3, NRSN2, FBLN7, RAB3A, UQCRC2, APPL1, SHISA6, NBPF1, KIRREL3, LRRFIP1, XKR4, AAK1, CBLB, FAT4, CISD1, TM2D3, NEK1, PLPPR4, ANKAR, MKRN3, PFKM, ABTB3, BACH2, RTN3, PPP2R3C, EMC7, HLCS, ARL3, TOX3, RNF175, MEPE, QKI, MRPL43, ARL6IP5, EYA4, MPPED1, MCC, MARCKSL1, MYO16, MYCBP2, LSAMP, ANKRD50, HAT1, RELL2, SLC7A14, ATXN10, SKIC8, IFNGR2, TCF25, CNTNAP3, INPP4B, PRICKLE2, RBFOX2, RMDN1, STRN3, RPL28, PCSK5, NARS1, ATP8A2, KIF3A, VPS28, XRCC5, MTR, PCP4L1, ZBTB20, PITPNC1, NDUFB2, TBCK, LYPD6B, KCND2, SPG11, PHYHIPL, DOCK9, MGLL, CNTNAP5, TMEM132B, PTGFR, PLXNA4, SUCLG1, ADAR, UBXN2A, DLGAP4, NALCN, ATAT1, LIN52, NKAIN3, DENND2B, SHANK2, COX4I1, SLC25A13, CALR, KCNK3, GABRA1, ROBO2, TP53I11, SHISA9, TFB1M, LHFPL4, RPS16, SPOCK1, TNKS, GPR149, SNU13, INPP5F, EXOC6B, ZNF83, SERINC1, TKT, OS9, IP6K2, SLC4A3, SIPA1L3, ZNF385A, FUS, ADD3, CCNJL, CNIH1, KCNMB1, SCG2, RGS5, ADAM33, OSTM1, CHCHD2, TMEM50B, RALGAPA2, MYRIP, CAND1, ELAVL3, MAGI1, TAOK3, PTCHD4, KIF26B, ERGIC1, RNF216, SLC26A4, TMED2, STOX2, SLCO3A1, PLS1, EPB41L1, GPAA1, DIXDC1, ITGA9, OSBPL3, RPL5, DTD1, PIGN, PTPRS, FNBP4, EPM2AIP1, KIF5B, MTMR6, RNMT, ARG2, SRRM4, MAP2, GABRD, OSBPL10, GABARAPL2, LHFPL3, CNTN5, FGF14, PDSS1, RUBCN, SLC3A2, SV2C, HOOK2, SETD7, NRIP3, SCMH1, CRBN, NDUFB10, PRNP, PRKAR2A, TAC1, RGS12, ATXN2, RANBP17, MAN1A2, PYGO1, MYL6, SMIM14, ARHGAP44, ANKRD30BL, TNIK, TEX264, GIT2, SNRPN, TGFBR3, COX5B, USP39, SPCS2, RPL34, SYNPR, SVOP, FGF9, RPLP1, NAP1L5, FAM110B, SLC7A2, PAFAH1B3, ADISSP, PPM1H, SERINC5, CDH7, FER, MAP7, NUBPL, RABAC1, PHACTR4, ARHGAP5, MAML3, CDC42EP3, DHRS7, CCNI, ZNF292, TIAM1, PIGH, ACYP1, RBM4B, OOEP, KLF12, BRI3BP, FRAS1, RPLP2, SLCO5A1, MFN1, FCHSD2, ENAH, PPP1R2, FAM174A, SSR2, CHPT1, TTC7B, SPDYE3, RPL13, RPS6KA2, INSR, ZFP90, IGF1, DPYSL5, SCAMP5, LGALS3BP, MRPS7, NSD1, CYCS, TECR, ANKRD12, TLCD3B, SMAD9, AP3M2, HMGN1, DAAM1, ADAMTSL3, NDUFS2, SYT14, NRXN3, RPL41, AGO4, MRPL41, GPR162, NPPC, RAC3, RAB3IP, B2M, KCNC1, DLX2, EPB41L5, IQGAP2, ZNF704, CMTM8, RPL32, EXT1, GRIP1, NXPH1, ADAMTS6, ZNF37A, HDAC9, BOLA3, LIMA1, CYTH1, SNRPD2, PNMA2, MYO5B, AKAP7, LMBRD1, MYO1B, SAMD4A, HSP90B1, NDUFB7, PNKD, ITFG1, ASNS, GPX4, SNTG1, SPHKAP, GRM8, TTC39B, PCM1, SYT17, CPEB3, CTSB, ENOX1, TXNRD1, CYFIP2, CRTAC1, THSD7B, MLH3, TEAD1, UQCRFS1, RPS23, IMMT, SSBP2, KLHL42, SDHC, SCAPER, SPIN1, TMCO1, VWC2L, PACRG, SARS1, GPHN, REV3L, CLEC2L, LHX6, PGAP4, EOGT, GFM1, SDK2, PID1, GSK3B, TIMM13, OBSL1, GPLD1, TRERF1, PLPPR1, MDH1, MYL6B, TMEFF2, GIGYF2, DIP2C, COG5, BAIAP2L1, TBC1D4, FRMPD1, SMCHD1, HSD17B12, SESTD1, NAAA, CCND2, CPNE6, LRP1B, TCF4, BEND6, NETO2, SOS2, DDR2, LY6H, LYPD6, MPC1, NAP1L4, KIDINS220, BCL7C, SUMF2, NSF, RPS19, MYH14, TLE2, HMBOX1, PLAGL1, ZNF428, TRAF3IP2, HFM1, SEPTIN4, HSDL1, FBN2, C1orf21, REEP1, ACADL, RPS18, TPST1, AASDH, RPS9, PER3, TMEM14A, CUL1, EYS, CCT8, NKTR, ZNF7, LAMP5, NYAP2, LRRC3B, DSEL, CDH13, VOPP1, LARP1, SV2A, TM9SF2, CCT6A, USP22
